Paper: PMC4157741
Source: Rummagene, which extracts columns of genes from supplementary tables. Genes are given as human symbols even where the study used another organism, and not in the table's order.

Column: pone.0104271.s002.pdf-0-Unnamed_2
Caption: **Table S1**  Genes associated with biochemical relapse following neoadjuvant chemotherapy and radical prostatectomy. (PDF)  Click here for additional data file
Genes (80): AZI2, NCKAP1, IL12RB1, CLTC, CCND2, COL4A6, LYPLA1, PIGT, ATP6AP1, LCK, HSP90AB1, KLC1, ADK, AP3M1, HSPA5, MAPKAPK2, PNRC2, LMBRD1, ERGIC3, ZHX2, BRMS1L, TNFAIP6, TASOR2, DNAJA1, NEO1, ALDOA, CDK2AP1, SH3RF3, CREBL2, RPL7A, YWHAZ, RTCB, ADNP, CDKN1B, EIF4G2, TMEM123, PDPK1, RB1, SERPINF1, API5, RAB1A, UBA2, RAB6A, CAPZA2, MTA1, TSG101, MRPS7, SNRNP27, UBE2G1, PCBP1, GPKOW, SRP9, MECP2, SNX3, NDUFS2, SCP2, NCOA4, RBM4, UHMK1, TMED10, RPL15, MTDH, ARF4, COX7A2L, IP6K1, RDX, B4GALT3, EMC2, CALM2, PAPOLA, TBX1, PDE6D, YWHAB, ST3GAL1, PGAM1, COPB1, HOXA1, SNX2, GNB1, USP22

Column: pone.0104271.s002.pdf-1-LOC286144
Caption: **Table S1**  Genes associated with biochemical relapse following neoadjuvant chemotherapy and radical prostatectomy. (PDF)  Click here for additional data file
Genes (34): POLR2G, ST8SIA6, ZNF24, SPAG7, RACGAP1, TERF2, DDX42, RPS24, TOP2A, MAOA, NRDC, NOP56, CCT3, PILRB, DAZAP1, PHIP, ZBTB16, QSOX2, F11R, AADAT, RPS27A, UGGT1, ABLIM1, SOX12, YES1, CDK11A, HSPA8, ZNF76, ENSA, FAS, TBCD, PNISR, USP33, NOP14
